Paper: PMC5378175 (part 3 of 7)
Source: Rummagene, which extracts columns of genes from supplementary tables. Genes are given as human symbols even where the study used another organism, and not in the table's order.

Column: supp_gr.198044.115_Supplemental_Table_S2.xls-Supplemental_Table_S6-Unnamed_1
Caption: Supplemental Material
Genes (899): AAMP, ABAT, ABCB4, ABCC1, ACAD11, ACD, ACOT9, ACSM1, ACSS3, ADAD1, ADAM12, ADAM19, ADAMTS12, ADAMTS17, ADAMTS9, ADAMTSL2, ADAMTSL3, ADCY2, ADCY3, ADD2, ADGRB2, ADGRG3, ADGRG7, ADGRL1, ADH1A, AFAP1L2, AFF1, AFF2, AFG2A, AGFG2, AGK, AGT, AK5, AKT2, AKT3, ALK, ALKBH5, ALOX12, ALOXE3, ALX3, AMBRA1, AMIGO1, AMZ1, ANK3, ANKRD6, ANKS1A, ANO1, ANO10, ANO4, AOX1, AP1M1, APBA2, APC2, ARAP3, ARF1, ARF3, ARFGEF3, ARG2, ARHGAP21, ARHGAP26, ARHGAP27, ARHGAP28, ARHGAP6, ARHGEF12, ARHGEF7, ARID3B, ARL6, ARMC2, ASF1A, ASPHD2, ASTL, ASTN2, ATF5, ATG7, ATXN2L, B3GALT4, B3GNT3, B3GNT4, BARX2, BAZ2A, BCAR3, BCAS4, BCAT2, BCL3, BCL6B, BDH2, BDNF, BMP6, BMPR1B, BOC, BRAF, BTBD9, C1QTNF1, C1QTNF6, C21orf91, C2CD3, C5AR1, C6orf15, C9orf153, CA10, CACNA1A, CACNG5, CACNG7, CAPN13, CARHSP1, CASS4, CATSPERD, CATSPERG, CATSPERT, CBLN2, CBY2, CCDC120, CCDC121, CCDC137, CCDC141, CCDC149, CCDC63, CCDC8, CCDC93, CCKAR, CCN6, CCNB2, CCNB3, CCND1, CCNI2, CCNJ, CCNO, CD247, CD36, CD38, CD40, CD55, CD72, CDC20B, CDCA7L, CDH13, CDH19, CDH5, CDH8, CDK20, CDK7, CELSR1, CENPO, CENPT, CENPU, CETN1, CFAP298, CHAMP1, CHD8, CHMP7, CHN2, CHRNA7, CHST10, CHST12, CHST4, CIT, CKMT2, CLCC1, CLDN10, CLDN11, CLEC16A, CLIC6, CLIP3, CLRN3, CMC4, CNBD1, CNGA3, CNNM2, CNOT11, CNOT3, CNP, CNTN5, COG5, COL28A1, COL6A3, COPS7B, COXFA4L3, CPA1, CPA6, CPN1, CPNE4, CPNE9, CRADD, CREB3L1, CREB5, CRYBG2, CSGALNACT1, CSMD1, CTNNA2, CTRB1, CYFIP2, CYP2C18, CYP2R1, DAAM2, DAB1, DAB2IP, DAND5, DCAF15, DCK, DCLK1, DDA1, DEMA1, DENND2A, DERL3, DHX34, DHX58, DLGAP1, DLGAP5, DLST, DMRT2, DNAJC9, DNALI1, DNM3, DOCK1, DOK6, DOK7, DPEP3, DPP6, DR1, DSCAML1, DSE, DSG3, DTL, DTNA, DTNBP1, DUSP10, DUSP8, DYRK4, E2F1, EBF2, ECRG4, EFCAB6, EFHC2, EFNB3, EGR1, EHD3, EIF1B, EIF4ENIF1, ELFN2, ELMO1, ELOA2, EML6, EMX1, ENHO, ENKD1, ENOX1, ENTREP1, EPAS1, EPS8L3, ERBB4, ERICH5, ERN1, ERO1B, ESR2, ESRP1, ETFDH, EVC2, EVPL, EXOC3, EXTL3, EYA2, F2, FADS2, FADS3, FAM110A, FAM120B, FAM135B, FAM13A, FAM171B, FAM193A, FAM228A, FAM53A, FAM53B, FAM76A, FAM81A, FANK1, FAT1, FBH1, FBLN5, FBLN7, FBN1, FBXL18, FBXL2, FBXO34, FEM1C, FER, FER1L6, FGD2, FHIP1A, FHIP1B, FHIT, FHOD3, FIGLA, FLRT2, FLT1, FMN2, FNDC7, FRZB, FSTL4, FURIN, FUT8, GAB2, GABPA, GABRR3, GARNL3, GAS7, GDA, GDF9, GFPT2, GFRA1, GGT7, GIT2, GLIPR1, GLIS2, GLMN, GLP2R, GLYAT, GMEB1, GNA11, GNA14, GNB5, GNG2, GP9, GPHN, GPR143, GPR153, GPR158, GPR160, GPR39, GPRASP3, GREB1, GRID1, GRID2, GRIK4, GRIN2A, GRIN2B, GRM8, GRTP1, GSDME, GSTM3, GTF3C4, GTSF1, GUCY2D, GULP1, H1-1, H1-4, H2AC12, H2BC18, H4C5, H6PD, HCN4, HCRTR2, HEY2, HHLA1, HIF3A, HIPK1, HIRIP3, HPSE2, HRH2, HS6ST3, HSPB6, HTR5A, HVCN1, IAH1, ICAM1, IER2, IFT38, IGF1R, IGFALS, IGSF10, IGSF9, IL16, IL5RA, INCA1, INPP1, INPP4A, INSIG2, INSYN2A, INTS5, INVS, IQSEC3, IRAG1, IRF1, IRX5, ISG20, ITGA4, ITIH5, ITM2C, ITPR1, IZUMO1R, JAG1, JAKMIP3, JAM2, JAM3, KALRN, KAT2A, KATNAL1, KATNB1, KCNA3, KCNAB2, KCNH1, KCNH3, KCNIP4, KCNJ1, KCNJ15, KCNJ5, KCNK9, KDM4D, KIAA1191, KIF21B, KIF26B, KLC2, KLF12, KLHL32, KLK6, KSR2, KYNU, LAMA2, LAMB4, LARS2, LDOC1, LGALS12, LHFPL1, LHFPL2, LHX2, LHX8, LIMK1, LMCD1, LOXL1, LRATD2, LRGUK, LRP1B, LRR1, LRRC28, LSM14B, LUZP2, LYSMD3, MAB21L2, MACROH2A2, MAMDC2, MAML2, MAN1C1, MAOA, MAPK8, MAPKAPK2, MAPRE3, MAST1, MAT1A, MATN2, MB21D2, MBIP, MCC, MCOLN1, ME3, MED15, MED19, MEGF11, MEGF9, MFAP1, MFAP3L, MGAT1, MGRN1, MIF4GD, MIIP, MKLN1, MKNK2, MLPH, MOB1B, MOCOS, MOS, MPP2, MPP7, MR1, MRC1, MRC2, MRNIP, MROH2B, MS4A10, MTIF3, MTM1, MTMR8, MTSS1, MYH10, MYH11, MYH3, MYL10, MYO16, MYO19, MYO1H, MYO3B, MYO7A, MYO7B, MYOM1, NAA30, NAMPT, NAT10, NCALD, NCBP1, NDE1, NDEL1, NDRG4, NEBL, NEFH, NELL1, NETO1, NEURL1, NEURL1B, NEUROG1, NFATC2, NHSL3, NKD1, NLRP14, NLRP5, NOL4L, NOS1AP, NPAS2, NPHP4, NPM2, NR3C2, NRXN3, NSG2, NSUN6, NSUN7, NTN1, NUB1, NUFIP1, NUMB, NUP54, NXPH1, NYAP2, OCA2, OGDH, OLFM1, OR1E1, ORC5, OSBP2, OSBPL10, OTX2, OXT, P4HA1, PABIR1, PABPC1L, PACRGL, PADI6, PAIP2B, PAK4, PAQR7, PARVG, PATL2, PCGF2, PCOLCE2, PCSK5, PDE4A, PDE7B, PDLIM2, PDZK1, PEBP4, PEX2, PFN2, PGM5, PHACTR3, PHEX, PHF19, PHF7, PHF8, PID1, PIGU, PIK3C2B, PIP5K1C, PITPNM3, PKHD1, PLA2G12B, PLA2G2E, PLAAT5, PLAGL2, PLB1, PLCG2, PLCH1, PLCH2, PLEKHG1, PLEKHG7, PLPP4, PLPPR1, PLXDC1, PLXNA4, PLXNC1, PNLIP, PNMA8B, POM121C, PON1, POPDC1, POU2AF2, PPEF1, PPL, PPM1H, PPP1R15A, PPP1R3C, PPP1R3D, PPP2R2B, PPP2R2C, PPP6R1, PRADC1, PRC1, PRCC, PREP, PRG3, PRICKLE2, PRKAR2A, PRKRA, PRL, PRMT2, PROKR2, PRR14, PRR19, PRSS1, PRSS2, PSEN2, PSME3IP1, PTPRH, PTPRN2, PYGO2, R3HDM1, RAB32, RAB6B, RAC2, RAD21L1, RAE1, RALB, RAPH1, RASGRP1, RASL11A, RBAK-RBAKDN, RBM11, RBM22, RBM33, RBMS2, RBMS3, RCBTB2, REEP2, RELN, REPS2, RFTN1, RFX7, RGMB, RHBDD1, RHBDF2, RHOH, RIIAD1, RIMBP2, RIMKLA, RIMS3, RIN1, RIOX2, RMDN2, RND1, RNF122, RNF168, RNF169, RNF17, RNF183, RNF185, RNF212, ROBO2, RORA, ROS1, RPH3A, RPS6KA2, RPTOR, RSPH10B, RTL10, RUFY1, SAMD4A, SARDH, SAXO1, SCARB1, SCNN1G, SDC2, SDE2, SDK2, SEMA4B, SEMA5A, SERF1A, SERPINF1, SFT2D2, SGCD, SGK2, SHC1, SIPA1L1, SIRPA, SIRPB1, SLC12A8, SLC13A3, SLC13A4, SLC1A5, SLC1A6, SLC22A1, SLC24A2, SLC25A25, SLC25A38, SLC27A1, SLC27A2, SLC30A3, SLC30A8, SLC35F4, SLC38A11, SLC43A3, SLC60A1, SLC67A2, SLC6A17, SLC6A20, SLC8A1, SLC9A1, SLC9A9, SLCO3A1, SLCO4A1, SLIT1, SMARCB1, SMARCC2, SMG7, SMIM14, SMOC1, SMPD3, SMYD3, SNAP91, SNAPC2, SNX29, SOX15, SPAG1, SPATA6L, SPDL1, SPDYA, SPDYC, SPECC1L, SPHKAP, SPMIP5, SPOCD1, SPON1, SQOR, SQSTM1, SRRM2, ST8SIA5, STAB2, STAC, STAG3, STARD3, STK36, STPG1, STPG2, STXBP1, STXBP6, SUPT3H, SUV39H2, SVEP1, SYN2, SYT2, SYTL3, SYTL4, TACC3, TAF1A, TAFA2, TAFA4, TAFA5, TANC1, TBC1D14, TBC1D8, TBPL2, TCEA3, TCF15, TCL1A, TCL1B, TCP11, TCTN1, TDP1, TDRD12, TDRD3, TDRD7, TENM4, TFF3, TGFBI, TGM7, THNSL1, TIAM2, TINF2, TM9SF4, TMCC2, TMEM108, TMEM132B, TMEM132D, TMEM164, TMEM185B, TMEM252, TMEM255B, TMEM63C, TMPO, TMTC2, TNFAIP8, TNFSF12, TNKS, TOMM34, TOX, TOX2, TOX4, TPBGL, TPRG1, TRAF3IP2, TRERF1, TRIM3, TRIM42, TRIM44, TRIM45, TRIM51, TRIP12, TRMT2B, TRPV1, TSHZ2, TSPAN16, TSPAN2, TSPAN9, TSPYL5, TTC39C, TTLL9, TTYH2, TUBA3E, TUBA4A, TUBAL3, TVP23A, U2AF2, UBASH3A, UBB, UBE2L6, UCHL1, UIMC1, ULBP3, ULK4, UNC5C, UNC5D, UPB1, UPP2, USP11, USP2, USP21, USP3, USP30, USP35, USP36, USP49, UXS1, VCPIP1, VIT, VKORC1, VLDLR, VPS37A, VSTM2L, VTCN1, WDCP, WDR41, WDR53, WIPI1, WIZ, WLS, WNK1, WNK3, WWP2, XPC, XRCC1, XYLT1, YY2, ZAR1, ZAR1L, ZBTB20, ZBTB40, ZC3H11D, ZC3H3, ZCWPW1, ZDHHC8, ZHX3, ZNF143, ZNF223, ZNF227, ZNF250, ZNF285, ZNF385B, ZNF394, ZNF512B, ZNF532, ZNF540, ZNF548, ZNF555, ZNF564, ZNF571, ZNF595, ZNF607, ZNF671, ZNF710, ZNF830, ZNF883, ZP1, ZP3, ZSCAN21

Column: supp_gr.198044.115_Supplemental_Table_S2.xls-Supplemental_Table_S6-Unnamed_2
Caption: Supplemental Material
Genes (183): ABHD16A, ACOT1, ACTN4, ACVR1, AGPAT1, AGPAT3, AKT1, ANAPC11, ANGEL1, ANO6, ANXA4, AP1M2, AP3D1, ARHGAP18, ARHGEF16, ARHGEF39, ARHGEF5, ASAP1, ATP11B, ATP1B1, ATP6V1C2, B3GALNT1, B3GNT2, B9D1, BACE2, BBS2, BCKDHB, BCO1, BIN1, BLTP1, BMPR2, BRD4, C10orf90, CALM1, CAMK1, CAMKK2, CAPN1, CAPN10, CAVIN2, CBR4, CCNG2, CCNY, CD59, CDH2, CLCN5, CLIC4, CLIP1, CMTM6, CPNE8, CPSF2, CTTN, DDR1, DENND5A, DMRT3, DNAJC13, DOCK9, EDC4, EFNB2, EIF4E3, ELOVL6, ENPP5, ETV6, FBXL6, FLII, FNIP2, FOXP1, FZD4, FZD6, GARRE1, GNG12, GNS, GRAMD2B, GRHL1, HAUS4, HELZ, HEXB, HIBADH, HSPA1A, IDH1, IQGAP2, ITPRID2, ITSN2, JARID2, KANK1, KBTBD11, KDM4B, KHDC3L, LAMP2, LCLAT1, LITAF, LRRC1, MAST4, MASTL, MELK, METTL9, MGMT, MPG, MTUS1, MYOF, NADK, NEDD4L, NFU1, NIBAN2, NID2, NIPAL3, NOXA1, NPC1, NPM3, NRG1, NT5C, OAF, OCLN, OSBPL5, PABIR2, PAK1, PALLD, PANK1, PEX6, PGCKA1, PLCB4, PLSCR1, POLR3GL, POR, PPME1, PPP1R35, PRDX6, PRIMPOL, PRKAA2, PTOV1, PTPN21, PTPN5, PTPRD, QSER1, RAB3GAP2, RAB5B, RAP2C, RAPGEF4, RBFOX2, RCC2, REPIN1, RHOBTB3, RNASET2, SCMH1, SEPTIN10, SH3KBP1, SIAH2, SIRT7, SLC28A3, SLC7A8, SMARCA4, SOD2, SPIRE2, SREBF2, SRI, STK38, STOX1, SUSD3, SYNJ2, TALDO1, TDRP, TMEM107, TMEM14A, TMEM216, TMPRSS2, TMSB4X, TP53INP1, TPK1, TPM1, TRIM63, TRIM8, TSPAN18, UBAC2, UFL1, VPS37C, WASF2, WASL, WWC2, WWC3, YAP1, ZFHX3, ZMIZ1, ZNF395, ZNF76

Column: supp_gr.198044.115_Supplemental_Table_S2.xls-Supplemental_Table_S6-Unnamed_3
Caption: Supplemental Material
Genes (549): ABCA3, ABCA4, ABLIM1, ABLIM2, ABTB2, ACE2, ACSL1, ADAD2, ADAP1, ADCY5, ADCY9, ADGRG1, ADI1, AIFM2, AIP, AKNA, AKR1B1, ALDH3B2, ALG12, ANKS4B, ANO7, ANXA9, AP2A1, AP3B2, AQP4, ARAF, ARHGAP10, ARHGAP44, ARMC7, ARRDC2, ASAP2, ASAP3, ASGR2, ASXL1, ATP2A3, ATP6V0E2, ATPAF2, AVEN, AVPI1, B3GNT9, BAIAP2L1, BBS9, BCL9, BCORL1, BDH1, BORCS5, BPIFB2, BRAP, BTBD18, C19orf38, C1orf50, C3orf80, C7orf25, CABYR, CACNA1H, CACNB1, CAMTA2, CARM1, CBX8, CCDC106, CCDC172, CCDC24, CCDC3, CCDC50, CCDC69, CCDC92, CD320, CD6, CDC25B, CDHR2, CDK3, CDK5, CENPP, CEP250, CEP68, CETP, CFAP90, CHD3, CHRNE, CIBAR2, CIMAP1D, CLASP1, CMIP, COA1, COG1, COLEC11, COPS6, CPPED1, CPT1C, CRAT, CRTC1, CRTC3, CSDC2, CSF1R, CSNK1G2, CSNK2A1, CSRNP2, CSTF1, CTC1, CYFIP1, CYTH2, DAGLB, DAPK2, DCTN1, DDB2, DDIT3, DDX25, DDX50, DDX56, DEDD, DEDD2, DENND2B, DES, DESI1, DGLUCY, DIDO1, DISP1, DLGAP4, DMRT1, DNAJA2, DNAJA4, DNAJB1, DNAJC14, DPYSL2, DRC4, DRD2, DRP2, DTD1, DTX1, ECI2, ECM2, EEF2, EEF2KMT, EEFSEC, EHD2, EIF2D, ELAC2, ENGASE, EPB42, ERGIC3, ESYT3, EXO5, F10, F8A1, FAM117B, FAM168A, FANCF, FARP1, FARP2, FBRS, FBXO24, FGF6, FIZ1, FKBP9, FOSB, FOXP4, FOXR1, FPGS, FRMPD1, FSD1, FXYD6, GAL3ST1, GALNT18, GBF1, GBX2, GDI1, GDI2, GIGYF1, GINS2, GIT1, GMPR, GNPTG, GOLM1, GON4L, GPAT2, GPKOW, GPR137, GRAMD1A, GRAMD1B, GREB1L, GRHL2, GSE1, GSK3A, GSTM5, GTF3C1, GTF3C2, GTF3C3, HABP4, HADH, HCFC1, HDAC11, HDAC4, HDC, HDGFL2, HEXIM2, HID1, HIGD1C, HIP1R, HIPK4, HM13, HOXB6, HPS4, HROB, HSF4, HSPA2, HYAL3, IDH2, IER5, IFFO1, IL34, ILRUN, INPP5J, INTS9, IPO13, ITGA5, ITGAL, JPH3, KATNAL2, KCNC4, KCNK16, KCTD10, KCTD21, KDM6B, KIAA0513, KIAA1614, KIF18B, KIF3C, KIZ, KLHL11, KLHL26, KLHL36, LAD1, LCMT1, LDLRAD4, LGALS8, LIMD2, LIMS2, LMBR1L, LOXL4, LPCAT4, LRCH4, LRRC27, LRRC46, LRRC8A, LYPD5, LYPD6B, MAD1L1, MAD2L1BP, MADD, MAEA, MAF1, MAP1S, MAP2K5, MAP3K3, MAP4K1, MAPK7, MAPK8IP3, MARCHF8, MARK4, MAST2, MBD3L5, MBP, MCHR1, MED8, MEFV, MEPCE, MFAP4, MFF, MGAT4B, MICAL2, MIDEAS, MINK1, MKRN2, MLKL, MLLT6, MLYCD, MORC2, MPC2, MRGBP, MRTFA, MSRA, MT1X, MTOR, MTUS2, MUC15, MVP, MYBBP1A, MYO18B, MYO5B, NCKIPSD, NCOR2, NDOR1, NFATC1, NFYC, NISCH, NKIRAS1, NPAS1, NPDC1, NPEPL1, NR1H3, NT5DC2, NTAN1, NTPCR, NUDT14, NUDT16, ODF2, OLFML1, OPA3, OR2L13, OSBP, OSCP1, OTOA, OTOF, OTOP3, P2RX4, PACS2, PAFAH1B2, PANK4, PANX2, PAPLN, PCARE, PCBP3, PCCA, PCIF1, PCNX3, PDK2, PER1, PEX14, PGPEP1, PHC1, PHF12, PHLDB1, PHLDB3, PHRF1, PKD1, PLCD3, PLCG1, PLEKHA7, PLEKHG5, PLEKHG6, PLEKHO1, PLK1, PLPP7, PLSCR3, PMF1, PNKP, PNLDC1, PNP, POLL, POU2F3, PPDPF, PPIC, PPM1D, PPP1R13B, PPP2R5D, PPRC1, PPY, PREB, PRG2, PRKD2, PRPF19, PRPSAP1, PRR5, PRRC2A, PRRC2B, PRSS23, PSEN1, PSMF1, PYGM, RAB11B, RAB3A, RAB40C, RAB4B, RAB5C, RALY, RAMP1, RAP1GAP, RARA, RASA4, RASGEF1A, RASGRF2, RBM4, RCAN2, RELA, RFX2, RFX5, RGS19, RHOG, RIBC1, RNF214, RNF31, ROGDI, RPAIN, RUBCN, RUBCNL, RUNX1, SAMD12, SAP130, SBF1, SBNO2, SDHAF3, SEMA4F, SENP3, SENP8, SFR1, SFXN5, SGSM3, SH3GL1, SHD, SHROOM2, SIL1, SIRT2, SIRT6, SLA2, SLC12A6, SLC15A3, SLC19A1, SLC25A26, SLC25A52, SLC29A3, SLC35C1, SLC38A8, SLC45A1, SLC48A1, SLC5A1, SLC61A1, SLC68A1, SLC7A5, SMAD3, SMAP1, SMG6, SMIM12, SMOX, SNAI3, SNAP47, SNPH, SNX21, SPATA7, SRCAP, SRP68, ST14, ST3GAL4, ST8SIA2, STAU1, STK11, STK40, STX5, SURF4, SVOP, SYF2, SYMPK, SYNGR3, TBC1D10A, TBC1D2, TBCC, TCF3, TCTN3, TEKT5, TENT5B, TERF2IP, TERT, TESC, TESK1, TESK2, TFE3, THAP8, TICAM1, TLE2, TLE6, TLN2, TMC2, TMC6, TMEM150B, TMEM161A, TMEM175, TMEM178B, TMEM184B, TMEM198, TMEM201, TMEM39B, TMEM63A, TMEM63B, TMEM82, TMEM8B, TMEM9, TMEM94, TMEM97, TOLLIP, TOM1L1, TOM1L2, TRAIP, TRAPPC14, TRIM21, TRIM29, TRIM49B, TRPC4AP, TRPM5, TRPV6, TTC1, TTI1, TTI2, TTN, TYK2, TYMS, UBE3B, UBLCP1, UBXN11, UNC13D, UNK, USP17L8, USP20, USP5, VMAC, WDTC1, WFS1, XAF1, XKRX, XPNPEP2, YARS2, YBX2, YJU2B, ZAP70, ZBTB17, ZBTB37, ZFP62, ZFR2, ZNF132, ZNF16, ZNF18, ZNF235, ZNF28, ZNF3, ZNF354A, ZNF410, ZNF414, ZNF416, ZNF45, ZNF541, ZNF547, ZNF565, ZNF574, ZNF592, ZNF70, ZNF77, ZNF777, ZNF821, ZSCAN22, ZSCAN29, ZSWIM4

Column: supp_gr.198044.115_Supplemental_Table_S2.xls-Supplemental_Table_S6-Unnamed_4
Caption: Supplemental Material
Genes (347): ABHD3, ACSL3, ACTL6A, ADAM10, ADO, ALDH18A1, AMD1, ANKRD26, ARB2A, ARHGAP12, ARID4A, ARID4B, ASPM, ATL2, ATP1A1, ATP2B1, ATRX, B3GLCT, B4GALT3, B4GALT5, BAZ1B, BIRC2, BIRC6, BOD1L1, BRCA2, BRD1, BRD7, BRDT, BRK1, CALML4, CCAR1, CCDC174, CCDC186, CCDC91, CCNA2, CCNE1, CCSER2, CDC25A, CDC26, CDC40, CDCA2, CDCA4, CDR2, CDYL, CELF1, CENPC, CENPE, CFAP20, CHD7, CHERP, CHRNA5, CKS1B, CLCN3, CMTM4, CNBP, COMMD2, CRISPLD2, CRTAM, CSNK1G1, CSNK2A2, CXorf38, DAAM1, DAZAP2, DCLRE1C, DCUN1D5, DDX4, DEPDC7, DNAAF4, DNAJA1, DPPA3, DSN1, DSTYK, EFCAB14, EI24, EIF2A, EIF4A2, EIF4G2, EIF5B, ELAVL1, ELOVL4, ENY2, EPC1, EPS8, ERLIN1, ESCO1, ESPL1, ESYT2, EXOSC7, EZR, FAM107B, FBXL3, FGD6, FKBP1A, FNDC3B, FOXO1, FOXP2, GALNT15, GEMIN5, GIPC2, GLG1, GMCL1, GMFB, GMNN, GOLGA4, GOLPH3, GORASP2, GOSR1, GPATCH8, GPM6A, GTF2B, HAS3, HILPDA, HMG20A, HMGXB4, HPF1, IFRD1, IFT25, ILF3, ILKAP, INPP5F, IQGAP1, ITGAE, KANK2, KANSL2, KCNA7, KDM1A, KDM3A, KHDRBS1, KIDINS220, KIF14, KIF20B, KIF3A, KIF5B, KLF11, KLHL20, KLHL8, KRR1, KTN1, L2HGDH, LARP1B, LCA5, LIPA, LMNB2, LMTK2, LRRFIP1, MAFG, MAP3K4, MAP9, MED6, MEST, MFAP3, MINPP1, MIPEP, MMP11, MMUT, MORC3, MRPL3, MTA3, MTF2, MTMR9, MTPAP, MYLIP, MYO6, NAA20, NAF1, NCAPG, NCBP3, NEK7, NEMF, NEMP1, NETO2, NFATC3, NIPA2, NIPBL, NMD3, NPAT, NPTN, NR2F1, NTAQ1, NUCB2, NUDCD2, NUMA1, NUP35, NUP37, NUP58, OCRL, ODC1, ORC6, OSBPL1A, OTUD3, OTULINL, PATL1, PCMTD1, PDLIM1, PGM2L1, PGRMC2, PHF5A, PHOSPHO2, PHOX2A, PIGF, PIM1, PITHD1, PLA2G12A, PLAC1, PLCB1, PLOD2, PM20D2, PNISR, PNPLA8, POFUT3, POGZ, POLR1F, PPFIA1, PPIG, PPIL4, PPM1A, PPM1B, PPP1R12A, PPP1R14C, PPP2R1A, PPP4R2, PSIP1, PSMA5, PSMD1, PTGFRN, PTP4A2, PXDC1, QKI, RAB28, RAB3GAP1, RAD50, RBM17, RBM25, RBM27, RC3H1, RESF1, REXO2, RIOK2, RLF, RMND5A, RNF13, RNF170, RO60, RP1, RPIA, RPS6KA5, RRM2B, RUMY1, SAV1, SBNO1, SCAF11, SDAD1, SERP1, SF3B2, SGO1, SIVA1, SLC11A2, SLC27A6, SLC2A12, SLC35A1, SLC36A1, SLC45A3, SLC49A4, SLC71A1, SLC71A2, SLU7, SMARCC1, SMC3, SPIN1, SPOP, SPRY4, SREK1, SREK1IP1, SRP54, SRP72, SRSF11, SRSF4, SSPN, STAG1, STARD3NL, STRAP, STRBP, STX3, SWAP70, SYAP1, SYNE2, SYNJ1, TAF1, TAF4B, TAF5, TAOK3, TASOR, TBC1D7, TCERG1, TDRD6, TFDP1, THOC2, THUMPD1, TJP1, TLCD4, TM2D3, TMEM128, TMEM245, TMEM50B, TMEM70, TMEM87A, TMSB15B, TNRC6B, TRIM33, TRMT13, TSG101, TTC33, TTK, TXLNG, UACA, UBA5, UBE2C, UBE2G1, UHMK1, USP1, USP25, USP47, USP7, VAMP7, VKORC1L1, WASF3, WBP4, WNT7B, WTAP, XRN1, YIPF5, ZBTB35, ZC2HC1A, ZC3H13, ZC3H7A, ZC3H8, ZCCHC3, ZCRB1, ZFAND5, ZFP91, ZNF215, ZNF281, ZNF33B, ZNF451, ZNF521, ZNHIT3, ZWILCH
